Paper: PMC13604152
Gene lists read by software from the paper's tables and supplementary files (Rummagene). Names were converted to human gene symbols, whatever the organism studied; row order is not kept.

Column: v1.xml-Table_3-Function_Type
Genes (7): F8 F7 F10 F5 F11 F12 F3
